Gene lists read by software from the paper's tables and supplementary files (Rummagene). Names were converted to human gene symbols, whatever the organism studied; row order is not kept.

Genes (24): BRCA2 BRIP1 EPCAM ERCC4 FANCB FANCC FANCD2 FANCE FANCF FANCG FANCI FANCL FANCM MAD2L2 MSH2 MSH6 PALB2 PMS2 RAD51 RAD51C RFWD3 SLX4 UBE2T XRCC2
Column: v1.xml-Table_1-Unnamed_0

Genes (12): ARID5B CEBPE ELK3 ERG GATA3 IKZF1 IKZF3 LHPP PIP4K2A SP4 TP63 USP7
Column: v1.xml-Table_2-Gene

Paper: PMC10576863
